Paper: PMC7011257
Source: Rummagene, which extracts columns of genes from supplementary tables. Genes are given as human symbols even where the study used another organism, and not in the table's order.

Column: 13148_2020_822_MOESM1_ESM.xlsx-Table_S5-Supplementary_Table_S5_Independent_test_between_frequently_mutated_genes_10_and_DNAm_age_groups
Caption: elucidate molecular differences associated with DNAm age, we performed differential expression analysis and identified **1**  Additional file 1: Table S1. Differential expression analysis by DESeq2 between the DNAmAge-ACC and DNAmAge-DEC groups; Table S2. GO analysis based on differentially expressed genes; Table S3. KEGG GSEA analysis based on the pre-ranked gene list derived from DESeq2 result; Table S4. GO GSEA analysis based on the pre-ranked gene list derived from DESeq2 result; Table S5. Independent test between frequently mutated genes (> 10%) and DNAm age groups; Table S6. Differentially methylated probes in CpG islands identified by ChAMP between two DNAm age groups; Table S7. Demographic and clinicopathological characteristic comparison between samples with reversed methylation level in two DNAmAge groups; Table S8. Demographic and clinicopathological characteristic comparison between the two new DNAmAge groups; Table S9. Independent test between frequently mutated genes (> 10%) and new DNAm age groups; Table S10. Differentially methylated probes in CpG islands identified by ChAMP between two new DNAm age groups
Genes (26): NSD1, CREBBP, HYDIN, NIPBL, PRKDC, ABCA12, HUWE1, TENM1, EP300, FBXW7, TP53, DNAH6, CDK12, NFE2L2, RYR2, PTPN13, DYNC1H1, WDFY4, CSMD3, MUC4, NOTCH1, FLG2, NAV3, PIK3CA, DMD, MGA

Column: 13148_2020_822_MOESM1_ESM.xlsx-Table_S6-Unnamed_9
Genes (2496): NKX2-5, GFRA1, SSTR2, PDGFC, JPH3, DUS1L, GRM6, FAM107B, BEND4, MMP15, MYBPC2, ORMDL2, MEIS3, DUOX1, ADORA1, SACK1H, FERMT3, MOXD1, CAVIN1, MPO, SLC25A12, SDC2, BAMBI, LTBP3, CLEC2L, ROBO3, IRX2, FIGLA, RNF39, C2orf72, GADL1, FAM110C, CYP24A1, OGFOD3, PTRHD1, HRC, RAB6C, HSPA2, SLC12A5, SPRY4, MAP3K10, NTF3, CYP1A1, ESRP1, TCF3, HLA-A, RFX4, RHOD, PROSER2, TMEM179, LRRC73, PHACTR3, ARID3A, PODXL2, TNXB, TBX2, SLC15A1, SBK2, FSCN2, L3MBTL4, GRAMD4, KIT, FAM167A, APCDD1, SH3BGRL2, ENTPD3, LRP12, ANKEF1, ST8SIA5, INSM1, RND3, RGS11, AFAP1, CDK4, PPFIA2, PRPF8, CLDN3, PYY, CCKBR, MLLT10, ATP11A, GABRA5, MRAP2, PTGER1, TSKU, SLC17A7, IQSEC1, DIO3, RPL27A, DSC2, CLSTN2, ISLR2, B3GAT1, OGG1, DIP2C, SCG3, SMAD6, OSBPL7, PHYHIPL, TFAP2C, DENND5A, SCUBE1, MYO1F, AK7, MSANTD1, PDGFA, TECTA, SLC39A3, FHL2, LIMCH1, TUBB2B, DNAJA4, STK11, LAMC3, TTBK1, FIBCD1, PC, LY6H, RNF150, XKR7, KLF2, CUX1, PAX6, OXTR, CLDN15, GBX2, KITLG, CDCP1, FUCA1, PITX2, DYNC2I1, RGS7, GRIK3, TMEM121B, FLT4, KCNK13, KASH5, TMEM38A, SOWAHB, IGDCC3, PXDC1, PDLIM3, CYP4F22, PGLYRP2, GRIN1, SBSPON, A4GALT, GRIN2A, FOXS1, GRIN2B, LDLRAP1, EFCC1, NOS2, FAT3, SIVA1, TMEM91, ELL3, KCNA3, RDH13, PDE10A, ETNPPL, ATXN1, ERBB4, CALM3, KCNS2, CLIP2, BRINP2, TRPM1, PDGFB, CCN1, SHANK2, USP29, PROKR1, SLIT1, PLVAP, EGFR, ACAN, LCN10, GLRA1, FJX1, AHNAK, ATP2A1, SPRY2, LBX1, KCNH2, ADAMTSL2, DRD3, INS-IGF2, EPHB1, SEPTIN10, BEND5, FOXF2, STK32B, MALL, MPL, RIMS4, BMPR1B, MXRA8, LOXHD1, XKR6, PPM1B, ST8SIA2, ANGPTL6, PFAS, DISP3, RHPN2, NXPH1, PER3, IRX1, GPC2, ATOH1, LAG3, RTN4RL2, RAB1B, ATCAY, ARHGEF28, ZFYVE21, TMEM130, SARDH, PTPRN2, THBS2, KCNH8, ADCY2, C1QTNF8, CMTM4, ATP4A, FOXQ1, PCBP3, GPR162, SLC18A3, SLC43A2, DLGAP2, STARD10, DIPK1B, KCNT1, SPINT2, C1orf94, SFN, GHR, DLGAP3, MS4A13, NKX2-8, FKBP9, PGR, DAB2, MAP4K1, SLC27A6, ATP2A3, CATSPERQ, SAMD4B, CTSV, ITGA7, AXIN1, POLD1, MOGAT3, ZNF425, DUSP26, AHRR, H2BC1, RCVRN, ALOX5, TNFRSF1B, GDNF, FOXI3, SV2B, CACNA1B, FAM78A, MEIS1, ZAR1, TEAD3, NXN, TLCD2, NEUROG3, PUSL1, MTNR1A, EFR3B, TMEM198, MMP2, ALK, TP73, CDH23, TMTC2, LTBP4, TOX, IRX6, PLCH2, PTPRD, AP1M2, SLC2A4RG, LRATD2, SFMBT2, MEGF6, NGLY1, TRIM27, MAGI1, HOXC11, MYO16, TOX3, TNPO1, FSD1, SHC4, TMEM185B, EPHA2, MT1G, RASD2, SNX29, ST6GALNAC3, PAK5, TAFA5, RANBP9, PADI2, SDF4, NMRAL1, HELZ2, VENTX, PRTN3, JARID2, NFKBIB, OPLAH, PARD3, PLD5, SPI1, LTBR, PLK5, SLAIN1, C1QL1, GALR2, SH2D4A, DGKA, DISP2, RAB40B, RPUSD1, B4GALNT4, ZFR2, TANGO2, ESYT1, FBXL7, IGDCC4, HOXD10, CANT1, RYR2, LIPG, SHISA7, PRR5, MYH10, EPHA8, ITGA11, ENOSF1, YPEL1, ANKRD33B, GDAP1L1, PTPN13, TRIM67, AKAP12, LAD1, POU3F3, JAG1, EBF4, AP3B2, CYP2S1, TBX1, ALS2, DRD1, CD9, CTNNA2, SLC25A23, ZNF57, ZNF467, SLC24A4, TULP1, PTPN14, CHST2, ZNF365, ITPKA, PRKAG2, NXPH4, PLPP2, BMP8B, SLC9A2, SNRPN, ADGRG6, EMILIN2, MMP25, BMP4, DMRTA2, SECTM1, HHIP, SNAP25, MMP14, CNN3, ACP4, FOXI1, VASH1, FGFR3, BAHCC1, LINGO3, MPDU1, KCNIP1, HCRTR1, OR1M1, ABTB3, SALL3, JAKMIP3, ALX4, ARVCF, PRUNE2, EBF3, ATG16L2, NETO1, SCN1B, CFAP90, SLC15A4, BHLHE23, ADAM33, CPNE9, SORBS3, PLCE1, CABCOCO1, KCNH1, DKK2, TBX15, APC2, EFNA1, RFX1, FAM181B, PIWIL1, KCNN1, DSCAM, PRSS36, ADGRD1, FAM241B, ACTRT2, MUC5B, MET, SDHA, RBP4, RAB31, ZIC5, ETV7, SLC75A1, P2RX2, SLC7A10, GALNT13, KCNQ3, CTNNA1, TRAPPC12, TMEM106C, VAV2, VGLL2, SRA1, EMP2, DIPK1C, HPCAL4, CHGA, MORC1, OGDHL, ADCYAP1, ERGIC3, TBC1D2, FZD8, TNFRSF13C, CDIP1, MYCBPAP, DLL1, TNFRSF19, PRKD1, IDH1, NPTXR, GAD2, GPR20, PHAF1, CSMD2, MARVELD3, FAM184B, SPX, MGAT5B, SULT2B1, DOCK10, SAMM50, TRPC3, RAP1GAP2, RPH3AL, SLC12A8, CACNG6, RTP5, GUCA1A, MPPED2, CEP120, CYC1, STXBP6, MACROD1, IFFO1, LOX, ZDHHC22, OPRK1, MTSS2, MAL, WFDC1, BMP7, RNF220, NAT16, NPR3, PTH2R, RASGRF1, C14orf132, PTGER2, PLEKHA6, RET, C4orf36, H1-5, LRP2, GP6, SLC22A17, H4C13, AMOTL2, VSTM5, ECE2, LETM1, WNT6, PNLDC1, KIF12, MS4A15, RASSF10, MVP, TBXA2R, PRELID2, PKHD1L1, TUBB3, HK2, SYT7, PPP1R1A, HMCN1, TSC22D4, ASCL2, NYAP1, TTYH1, FOXK2, ARC, DNAH11, PACS1, PRSS50, UTP11, CHCHD10, IFITM5, IL17C, TRIM62, ZNF444, BTBD3, PLIN1, AGAP1, ECE1, ART5, TEAD2, FAM20C, ACTL6B, ZBTB42, PTK6, PRKAR1B, NR5A1, IL17RE, KLHL36, RAI1, MAP6D1, PTGER3, LBX2, CDC37L1, H3C8, DMRT1, SVIL, OLFML2A, CFAP299, CELF4, LHX4, FAM47E, GMPPA, RASSF1, CNIH3, LINGO1, ACVR1B, H2BC15, GNAI1, SPRY1, HM13, AGBL4, ZNF560, CRMP1, RAMP3, ACOT7, SLC6A20, LHX5, SLC12A4, DGKZ, ZNF322, ENTPD8, HBM, SHC2, GABRA2, HIC1, LRRC10B, CCDC85B, KIF21B, LRP6, TGIF2, CIDEA, IGSF3, CD247, PIP5K1B, CDPF1, PARP15, DPP6, PAPSS2, OLFML2B, BACE2, PAX5, TACR1, ESPN, C5orf58, SYPL2, ALDH1L1, MAL2, TTLL13, CCDC85C, AK5, CCDC136, ZNF469, KHNYN, BCL6B, WDR18, FAHD1, MMP16, RFX6, NPY1R, SYT5, GNPAT, BCAR1, CXXC1, SEMA7A, CPEB2, PCGF3, FN1, GRIN3B, MARCHF4, HOXC12, PLEKHG5, ARHGAP22, OVOL2, SEC14L5, BMPER, SLC43A1, GDF1, PLBD1, PRRT3, ITIH5, CATSPERZ, MEX3D, NACC2, NXNL2, TPPP3, ENTREP1, NRBP2, SLC6A6, CCBE1, GFM1, UNC5A, SIGIRR, TOMM20L, TINCR, ENPP7, ISL2, OSR2, PKLR, RUNX1, UHRF1, NTNG2, PTK2, SORCS2, CAMKV, BCL9L, PRTG, ZSCAN22, USP3, CRB3, KISS1R, DDX25, KIF1A, RIMS1, OSR1, PALM, ADAM12, WDFY3, RBFOX1, UNC13A, ZC3H13, HOXD13, GLB1L2, STXBP5L, RBP7, AEBP1, PHF2, UCN, MAEL, BTBD17, PLEKHF1, NT5E, HMX3, NPPB, MED11, VSTM4, MSX2, ST3GAL2, AIRE, OR10H1, MAML3, CD34, CHRNA2, LCA5, RNF130, STC2, CACNA2D1, IQGAP3, C1QL3, ONECUT3, IQCC, NTRK3, HES2, KCNQ1, PCSK2, CHRNB2, NLRP7, FEZF1, PARVA, RESP18, SLC22A16, TMEFF2, CADM1, STAC2, KCNH5, COL6A1, PTPRB, MCF2L, GRK3, MTUS2, EYA2, IGF2BP1, C11orf87, TBC1D5, PRLHR, ZBTB47, PRRT1, SOX5, TCF7L2, IRX3, IGF2BP3, SLIT3, TMED7-TICAM2, TBC1D10C, ADAMTS2, TPGS1, CTTNBP2, ACTL8, COLEC12, GRHL2, ARNT2, ADAP1, DENND1A, LRRC4B, WNT10B, SCN8A, ANK1, ERG, ADGRD2, PHACTR1, BRSK1, KCNQ2, MARVELD2, VAMP5, EML3, PRSS22, KCND3, PLAAT1, CNR1, CYRIB, LIN7A, CDH2, NDRG2, RTBDN, VAV1, TMEM163, SHISA6, COMP, KLHL14, TMEM59L, NOG, CMTM7, LRIT1, LYPD4, NR4A2, HCN4, CELF2, RBM47, MSI1, PLEKHA7, PTPRK, HOXD8, GAK, ZNF580, SHISA9, GSX1, FEV, TCTN2, ZNF521, EXOC3L2, USP6NL, ANKRD24, SLC6A19, PRKAR2B, ZNF470, IRF6, TEAD1, LRATD1, C7orf57, NAALADL1, CRABP2, PUS1, B3GAT2, ELMOD1, PRPH, PPM1E, WSCD2, PITX1, PLCXD3, KANK3, HK1, PTCH2, RBL1, ADD2, GORASP2, CARS2, CCNO, CHRD, MCOLN3, YPEL2, KRT27, TPO, PCDHGA4, ZNF593, GFRA2, EMX2, CTDSPL, NKAIN2, DYSF, KDM4B, ANKRD11, LOXL1, CAMTA1, RNF222, NSMF, MAEA, TP53INP1, RFLNB, RSPO1, MATN2, TMEM181, TRPM2, HSD11B2, TMEM170B, TM6SF2, ATN1, C2CD4C, FRMD5, SYT13, HCN1, MGMT, MAPK8IP2, LRRC49, MYO9B, FZD9, CLDN4, OTOP3, ABLIM2, KIFC1, DAGLA, MBOAT2, SDCCAG8, LZTFL1, AARS2, TRPC7, RNF144A, SLC32A1, PDLIM4, HOXD9, BMP6, FOXC1, LATS2, VGLL3, PTK7, POU3F2, GNAT1, CLMP, SP8, EPHA10, TCERG1L, ATP10A, SOX8, MEN1, FAM43A, NEFL, ELOVL2, ZNF579, CYP4X1, CYFIP2, BATF3, ANKS1B, CHADL, CMTM1, FGF22, DAAM2, MMP17, TRPC6, ACTN1, FAM43B, CAMK2N1, GLS2, NOVA2, PRR35, LARGE2, POFUT2, SLC30A10, P2RY2, CD8A, DLX4, UFSP2, IGSF11, MMP28, PIK3R5, ARHGAP29, PEAK3, ANKRD9, MAST3, LMTK3, ZIC2, DAPK2, PYGO1, CEMIP, ANO2, ETV1, IKZF1, ICAM1, RBM20, CELF5, ADAMTS10, SNX21, PPIL4, CEP170B, HOXD4, CHCHD5, LMX1B, ADAMTS16, ZNF497, PDX1, HDAC11, CR2, IER3, IHH, CHSY3, CACNA1D, UBXN2B, TPPP, FGF9, HCN2, PEG3, SULT4A1, TMEM51, PRR23C, VSIG10L, ASTN2, TAF5L, STMN2, TGM3, GAPDHS, CRACR2B, ADM, IGLON5, RSPO3, ZFPM1, CDC42EP4, CRTAC1, RTN2, SSTR4, VGF, UBE2S, GMDS, TSPEAR, MDFI, SPINT1, DNMT3A, CFAP46, ABR, KLK9, PLPPR3, PTPRCAP, GINS4, NRSN1, NCAM1, COL25A1, ERRFI1, CARD9, LY6K, PRRX2, FCGBP, ENPP1, EXD3, IGFBP3, ANO1, ATP8B3, NCCRP1, DLEC1, H2BC3, GDAP1, PHOSPHO1, KCNK3, GAL, AGGF1, CCDC83, ACHE, MCF2L2, GPR83, IGF1R, CRHR2, PACSIN1, SNTB1, NCAN, COL5A1, MT1H, FGF4, SLC4A8, CRACR2A, FAIM, OPRD1, SYT17, UTF1, TNK1, KCNS1, MTA2, CDK10, JAM2, CARD10, AVP, EFNA5, CA4, GRID2IP, HCRTR2, FAM169A, CCNP, NET1, KNDC1, HRH3, CDC27, SYTL1, PROX1, JAKMIP1, ELAVL3, BRAT1, CCM2L, CLIC5, PRR14, ADCY1, HOOK1, CPLX2, EPS15L1, ERBB2, CACNA1C, STK10, NLRC5, SCN9A, FGF19, ZNF208, H2AC16, LRRC8E, SYNPO2L, DLL3, GML, TBC1D12, PROKR2, ST6GAL2, TRIM44, S1PR3, KCNG2, ENTREP2, COL19A1, GPR78, GJB3, AQP5, TMEM233, ZNF32, HOXA4, PSD2, BRCA1, RADIL, LMF1, ATP8B2, GPR68, POPDC1, FXYD7, MYT1L, ERBB3, ADRA2C, NIBAN3, RASL12, LRRFIP1, VIPR2, FFAR1, CD6, FAM178B, UBE2QL1, CHRNA7, LRP3, EFCAB12, ITGB4, TNNI3, SRRM4, ZNF878, BMPR2, SOX21, INHBB, MTA1, DOK6, WNT10A, PDE4D, MYOM2, LOXL2, SHROOM1, EPS8L2, GNA11, PVALB, METAP1D, PDE4DIP, ZW10, HOXB9, P4HA2, RGMA, KLC1, FAM114A1, GOLGA7B, COL6A3, RPRML, PRSS16, TEX29, DPY19L2, PMEPA1, CDK6, GRM3, REM1, PATJ, SLC47A1, RGMB, WTIP, CLPSL1, TWIST1, TP53I13, DIS3L2, ANKRD13B, PLEKHH3, TM6SF1, TRIM71, CD47, VAT1L, TBX5, TLR5, SIX5, IGFBP1, CEP70, MMEL1, CRYM, SSTR5, ARHGAP20, PAOX, INA, CLCN6, SKI, EGR4, ABHD17C, MYLK, SACK1F, PHETA1, PLXNC1, HECW1, SPATA18, PDE3A, MAP1S, BMP2, F2RL3, SOX13, MATCAP1, ANKRD23, COL13A1, CH25H, ERC2, TFCP2L1, NYAP2, PLD6, MCOLN2, PDE8B, STRN4, OCSTAMP, FBXO41, AQP4, FNDC1, VAX2, KLHL17, WNT9A, CACNG3, PRSS12, CACNG1, TMEM132D, GLRB, ZFTRAF1, MADCAM1, ADGB, IRF4, ABCC8, OTULINL, SERTAD4, USP10, MAD2L2, MT1M, SHARPIN, SLCO5A1, PLEC, SLC12A7, GABRB1, TCF21, H1-0, FGF3, LRIG3, LVRN, ALOX12B, ZNF532, SYT2, NGF, LONP1, NKX2-2, ZNF280D, JPH4, MTCL2, ZNF629, TSNARE1, MC3R, CHST9, OSMR, ZNF668, MYEF2, SPSB4, COL6A2, NTN1, EBF2, RASGRF2, COL4A2, COL5A3, MAPK1, CPNE4, ACAP1, ELFN2, CRIM1, TRPM5, DPYSL4, ITGAE, DMRTB1, C14orf180, SRRM3, LHX2, NR2F6, HTRA1, PLEKHG4, RAVER1, CREB5, PPFIA4, SPOCK2, GNMT, TSPAN15, FOXK1, NTSR1, SLC38A10, DOCK1, EMC6, PCSK9, KDR, MTUS1, CILP2, MAP3K6, IFT140, KIF1B, FBXL8, TMEM229B, EMC10, ADCYAP1R1, REEP6, TMC2, RP1, EDN3, GRM2, DCAF4L2, HOXC10, GPR4, ISM1, TBC1D13, PDE6B, SP6, ORC6, CCDC85A, COL23A1, PRR23B, LRFN1, GUCY1A2, BEST1, FAM193B, GJC1, GALNT16, NFATC2, SERHL2, KIRREL2, TMPRSS2, CNFN, IGSF9B, TANC1, ANKRD30A, HAS1, KBTBD11, ZBTB8B, LHFPL4, PTPRM, LSM12, FLNC, URB1, SFRP5, EVA1C, CFAP221, RASAL3, GPR6, CPLX1, PIANP, SMOC2, SIPA1, PLEKHG3, ODAD2, ADAMTS9, HPN, SNCB, GDF2, TLN2, FOXO3, PDE4C, KCNN2, ZNF317, PTGFRN, CLEC4G, PRRX1, LRRN4, KCTD11, SMARCD3, SH2D3C, IL36R, OBSL1, LHX1, CD81, ADGRB1, LRRC71, CRABP1, GAS2L1, CHRM4, SYNE1, ZNF232, ZFHX3, PTH2, OPRL1, TBX4, BORCS8-MEF2B, LIG1, RIN2, PPM1G, RAB27A, PSD, CKM, DIRAS3, SHISAL2B, TFAP2A, EVX1, SAMD11, KANK4, SEMA6B, C2CD4D, SPIRE2, ATP8A2, CACNA1I, GABBR1, TNFRSF1A, GFPT2, PTPRS, ADAMTS15, APBA1, HS6ST3, ADRA1A, MATN3, EIF4ENIF1, HES4, GALNT9, FBLN2, NLRP4, IRF2BPL, ACVR2B, EPHA6, CTSH, C2CD3, FAM135B, PTGIS, DENND2B, PNLIPRP1, NHSL3, CYP2U1, NPDC1, VWA5B2, EPCAM, IFNGR2, RAB37, MLPH, BARHL1, RTKN, SALL1, SPAG17, DYNLL2, DEDD2, CDC34, GSE1, HPCA, NKD1, PPL, AOPEP, JMJD8, FGF20, CABP1, NCK2, CREG2, SAXO5, OTP, SYT9, PIK3AP1, LTBP1, DRC5, MAPK4, HDGFL3, GPRC5C, ZAP70, DCLK2, PRDM12, FGFR1, UGGT2, ARHGEF3, SLC66A1, NFATC1, NR1D1, BEGAIN, TRAPPC9, LRFN2, DNAAF3, SLC6A12, SOCS5, EFNB2, PPP1R3G, HES6, CHST1, HMGA2, DEGS2, ASTN1, ACE, DCHS1, KLF15, SPTBN4, HOMER3, H2AC14, CYP26A1, SNED1, CEBPD, RHBDF1, CELSR3, ARHGEF10, CSRP2, AP3M2, ESRRB, GSC2, ADGRB2, GPD2, BIN1, SP9, RWDD2A, VWA1, MAP3K12, CRH, HS3ST6, ELAVL1, MAPK7, UBTD2, APBB1, CXXC5, BTC, CTSL, TMEM145, FOXP4, PPP1R16B, ARSI, PAQR9, NEFH, UNC5B, PACS2, ZNF718, IQSEC3, CGNL1, GLDN, ALPL, PAX3, IRF2BP2, PCNT, CPT1B, H2AJ, NPTX1, UNCX, GDF6, CYP27B1, NSG1, IER5L, ASIC3, KCNE1, GIPC3, SLC6A3, FAM117A, CTSF, RAB34, DPYSL5, KDM2B, KL, GRIN2C, MKX, PREX1, CPNE5, RASGEF1C, SPATA6L, PHOX2B, BOK, GATA6, SLC25A15, KCNJ12, CCDC169, CCND2, ACTL9, EN2, ZNF697, MDGA1, CSMD1, GNAS, FBXL16, FMNL2, LGR5, IQCN, CABP7, ICAM4, PRMT8, MUC6, KCNF1, NMNAT2, STAT5A, UACA, POU6F2, RNF114, HAPLN4, DAB2IP, PCSK4, ZNF3, NELL2, TUSC1, GFI1, SPACA9, WNK2, WSCD1, KLHDC7A, PTPRU, CYBA, NEUROD2, BCL11A, HSPB1, SPATC1L, SCARF2, FBLN1, CFAP100, NKIRAS2, CYFIP1, PITPNM1, DAPK1, BCL2L11, AGAP2, PREX2, HSD11B1L, KCNJ5, GAREM1, PLEK2, FLRT2, FAM171A1, RNF180, LRRC14B, BRSK2, ATP5F1C, SYNDIG1L, NTRK1, RNF13, DSTN, ADGRA1, ZNF529, SPON1, KCNK2, MUC2, TAF3, NLRP2, SYT10, PSMA1, MTHFSD, OR2B11, RASA3, PRR18, HAGHL, PNMA2, RYR1, CNR2, DDN, CERS3, FGF14, TEAD4, CNNM4, DOK2, TXNRD1, DIRAS1, ADAM11, ARTN, TMEM184A, PTPRO, TACSTD2, GPR39, IDUA, PDZD7, CIMAP3, RAB32, LAMA3, DNER, VWA3B, ADAMTS5, GFRA4, CARMIL2, OTOF, PRR19, MLXIPL, PGBD4, LDLRAD4, OSBP2, EFNA2, NRXN3, HNF1A, TMEM45B, BRPF1, CUX2, SCRT2, RASGEF1A, GMEB2, NUAK1, CCDC78, SMARCA4, ASAP2, DYNC1I1, CCDC174, RTN4R, KCNK9, ATRNL1, SMTNL2, KCNH6, SLC9A3, TESC, ZNF318, HPCAL1, CACNA1H, CYP26B1, FOLH1, ZNF831, ASPNAT, SGPP2, KRTCAP3, SERINC2, RHOBTB1, PTPDC1, H2AC11, E2F8, SLC38A3, ARK2C, MAPT, TMEM278, CNTNAP2, PDGFRA, ESRP2, KLF5, CDH4, MYO1G, FRMPD1, DNAAF5, URGCP, C2orf81, SRD5A2, PALM2AKAP2, CNNM3, SDC1, PARD3B, NIBAN2, C3, CELF6, SCAP, NEU4, PIP5K1C, TUBB6, POM121L12, GSG1L, FBXL18, DOK7, NR2F2, AGAP3, TPSD1, PCDHGA2, CPT1C, SPHK1, LGI4, ABI3, CLEC14A, NFIC, FBN2, ARHGAP40, RXFP3, EN1, HOXD3, TNFRSF21, F7, KLC3, BHLHA9, HTR6, NPHS1, IHO1, NID1, PRICKLE4, PTPRN, GRID2, CALY, CFAP74, SNCAIP, CDC42BPG, KIF17, LRRC1, CHRNB4, BSX, CRLF1, SLC13A3, SLC6A11, GLT1D1, PRDM6, PIF1, CHRNE, SCN4A, GSC, PKD1, TAS1R3, TTC38, ATP2C2, GLP1R, KCNK1, DTX4, KCNG1, TTLL6, CCN2, PTH1R, HAND1, SPATA32, LRFN3, ATRN, LYRM9, POLR1G, RTN1, SCRT1, HNF1B, LIFR, LHX9, NPAS1, COXFA4L2, DNAH2, APBB1IP, RAB11FIP5, HELT, PHF21B, MYO15B, GABBR2, WDR86, GABRG3, SCGB3A1, CMTM2, SPOCK3, NKAIN1, MIEN1, KIRREL3, FZD1, C10orf90, GLB1L3, PNPLA7, H4C1, HSDL1, PPIC, PTCH1, XKR4, B4GALT1, MACROD2, SLC8A3, NEBL, REXO1, NFIB, FAM217B, FOXA1, TJP2, H3C2, CHAT, LRRC3, NXNL1, LMNTD2, KCNK10, NELL1, NAV1, PIEZO1, PKP3, AFAP1L2, ZIM2, COX6B2, VSX2, GRIK5, OR10H2, SEPTIN8, DGKG, SHOX2, CAPN5, GRM4, SFRP2, CHERP, ARFGEF3, ZNF423, KCNJ6, WIZ, SEMA6C, ADAD1, LPAR2, DSCAML1, SYN3, KLHDC8A, FGF8, ADAMTS14, COL12A1, ADAMTSL3, ZNF549, EPN2, GNAO1, HDAC7, EFNB3, BRDT, NKX2-1, FN3K, LHX3, SEMA5A, FZD2, AJAP1, SYBU, ECEL1, CDS1, GRIN3A, PML, KCNC3, ZNF787, NEIL1, PFKFB3, ELANE, IRX5, GUCY2D, SLC29A4, LFNG, OLFM2, KCNH3, NES, C5orf47, TH, PRSS33, ZNF554, TNFRSF11A, MFHAS1, EXOC3, IL17RD, ZBTB12, CBFA2T3, TTC9B, GPR26, KLF4, RIPOR1, ADCY5, GRB10, SHH, UCP1, TNNT3, RDH10, ANO5, TMEM151A, FNDC3B, HAPLN2, OPCML, AIF1L, ZBTB16, ADCY6, WNT3A, OLIG1, AP1S1, TAS1R2, RAB11FIP4, LAMA5, DRC4, SLC10A4, CASR, NAT14, IGFLR1, TAL1, CDH15, SH3PXD2B, ZNF860, CHD5, CIMIP2C, MIB2, CCDC57, PLA2G7, ZNF536, ERICH1, EMID1, NKAPL, TBC1D16, MOGAT1, HOXC4, OTOP2, FASTK, FADS6, RIMBP2, PAK4, RUSC1, SEC16A, CACNA2D4, MAGEF1, SIM1, MPP2, SLC44A3, PACSIN3, UMOD, MATK, HIVEP3, PEAR1, WNT3, HBEGF, H2BC18, FAT1, PPARG, NPR1, ADAMTS1, NFASC, ZC3H12D, WDSUB1, FAM120B, GGTA1, MYOD1, PLEKHH1, ABCB4, CDH3, SNX32, SHANK1, KCNK17, COL18A1, DLL4, TRIM56, AMZ1, IRF5, LRRC75B, AACS, TMEM82, PRICKLE1, IL15, NRXN2, FOXL1, SRSF12, MAD1L1, ALKAL1, GPR157, MYRIP, APBA2, DUSP15, GPD1L, CHRNA4, TTLL8, SFRP1, TNRC6C, VSTM2B, SLC30A3, SNTG2, H3C3, SCGN, ACVR1C, DAB1, PPP1R14C, MINAR1, PLXNA4, CHST8, TERT, GJD3, MPPED1, FOXN4, INSYN2A, RGS19, SLC27A3, MAFA, ADGRL2, WNT9B, MEIS2, IMPACT, MATN4, GRID1, CDH11, NGEF, PPM1H, RTEL1, CHLSN, EBF1, PPP6R2, CTDP1, FBP1, RNF157, F3, TTC21A, SNRPB2, OCLN, SLC6A4, ANKRD34C, SEMA3C, ARFGEF1, HOXD11, ARAP1, SOX12, DTX1, KLK10, POU3F1, SPSB3, ATP1B2, GIPC1, KREMEN1, OTOP1, KAT2A, CDH1, KCNC2, TRIM3, SLC35F3, COL2A1, RHEB, DGKQ, FOSL1, LZTS2, ADAM19, KANSL3, C6orf132, TMEM74B, NME3, ESAM, CKAP4, BLK, CA10, NKX1-2, S1PR4, SYCE1, ALG8, WIF1, NICOL1, PLLP, KIF5C, SYT3, LPL, LONRF2, OCA2, TMEM132E, HLCS, PLPPR1, DRD2, DNAI7, ADAMTS18, RPL6, WNT1, MED12L, RXRA, ACSS1, DNAH9, TOR4A, PNPLA5, DACT2, SLC1A2, CACNG4, FCMR, INSM2, THOP1, GGT1, KCNC1, CIITA, EIPR1, HOXA3, TMEM52, PON3, LPCAT1, TMEM259, PXT1, REC114, CETN1, SYT6, HHIPL1, BFSP1, SPOCK1, TNN, EPHX3, ADGRA2, GABRD, TFAP2E, SHISA3, MFAP3L, TDRD10, PRSS23, FFAR4, RUNDC3A, RETN, ADRA2A, IGFBP4, TEKT4, COL22A1, ZBTB46, HCFC1R1, F12, GAL3ST1, GNG8, KCNMA1, PCSK5, KCNAB2, IGFBP2, SEPTIN9, CASZ1, ARHGAP45, TNRC18, RASGRP2, TLCD4, TTLL9, KCNJ3, PPM1F, TTLL7, MFSD6L, ZMIZ1, ISM2, DIRAS2, LGI2, MICA, PAX2, MRAS, CFAP45, AUTS2, SLC30A2, ZNF575, COL20A1, RPTOR, RPS6KA2, RIMKLA, MELTF, PALLD, FAAP20, DSP, PMP22, BEST4, TLCD3A, DNAH14, PLXNB1, ZSCAN18, ZNF837, PEBP4, ZSCAN1, ZBTB11, DENND1C, AGTRAP, CDH22, OTX1, GATA4, RUSC2, DLK1, PGLS, WASL, MYO10, FBN1, OPRM1, CACNA1G, APLP1, PLCD3, ULK2, B3GALNT1, NDUFA13, KCNK12, LMTK1, PLPP4, ELFN1, HOOK2, TSPAN12, ANO9, MGAT3, LYPD6, PLCL1, PILRB, SEZ6L, AMER3, CHP2, SLC5A5, SFRP4, LGR6, NECAB1, TBX21, PRAC2, LCNL1, WFDC2, HOXC13, HADH, TACC2, COL15A1, SPRED2, CNRIP1, ZDHHC5, MCM2, WNT7A, CRHR1, GJA3, RORA, CADM3, S1PR1, RCC2, R3HCC1L, ZNF709, RARS1, RBFOX3, SCARA5, EEF1A2, HLA-E, TLCD3B, FNBP1, SEH1L, CHST13, RAB27B, BNIP3, WNT2, ID4, RTL6, GPR142, PHLDB3, BAIAP3, NR2E1, SSH3, QNG1, PEX7, CACNA2D2, C6orf141, POU4F3, DUSP2, ZDHHC1, GNA14, SUSD5, PTP4A3, SRCIN1, NKX6-1, GET4, EPOR, TMEM132B, LMX1A, LGI3, FOXA2, LOC728743, PAX7, FRMD1, GP5, SPATC1, PPP2R2B, HSF4, FANK1, COL26A1, YAP1, LIME1, BARX1, ACTA1, CACNG8, GNG7, NKAIN4, PRDM8, CBX4, COLGALT2, CSTPP1, KRT86, KCNB2, CACNA1E, LIMS2, CDK5R2, MAPK9, FCHO1, SPR, AJUBA, SLC6A1, NXPH3, FGF6, XKR9, LAMA1, UNC80, USH1C, SLC8A2, KIAA1217, SKIDA1, MLNR, GPR88, PLEKHA5, PDE3B, COBL, PAPPA, H3C12, AP5Z1, PLEKHG4B, NRP1, TEKTL1, SOHLH1, ZNF296, KCNB1, PGAM2, MAP9, SOX9, STUM, MAP7, RASL10B, ROR2, THRB, TMEM132C, ZNF600, TENT4A, GATA5, CRTC1, DPF3, HSPB6, LDLRAD3, SEZ6, NIPAL1, GASK1A, CACNA1A, ZNF513, PKD2, IGSF21, C1QL4, HEYL, BDNF, RGS3, WNT7B, CPAMD8, MT3, EVX2, DBX2, UBE2D3, YBX2, ZNF141, DIS3, TONSL, ABHD14A, SQSTM1, FZD10, SELENOM, SOHLH2, HSPA12B, MTCL3, RAP1GAP, DPPA5, SIX2, ADAMTS8, MCTP1, NKX3-2, CCK, MYO7B, SYNDIG1, SLC7A2, DLX3, HMX2, SMPD3, NPAS2, DMRT3, NFIA, FAM78B, NRG2, ASPHD2, SKOR1, LRRC47, ADRA1B, ZFYVE28, LEMD2, GULP1, EGFLAM, SCNN1G, TNS3, SH2D2A, CFAP65, CENPB, VAV3, CDK20, HDAC4, ICAM5, COL4A1, LHX6, VEPH1, ZNF844, CCDC183, NFIX, PHACTR2, MPP3, CNKSR3, ZNF433, PLCB2, TDRP, CADPS, CHCT1, KIF26A, PLXDC2, CDC42BPB, KCTD8, HR, HEBP1, PDK2, RIPK4, SLC44A2, KLF16, PRKG1, DLX1, FGFR2, SIM2, DOC2B, CA7, SH3GL2, PRDM16, MAP6, KIF19, IRS1, DGKI, PDE2A, ARRDC4, ZBTB22, H2BC12, OPA3, LEPROTL1, SELENOV, OOEP, PSD4, ZNHIT2, IL20RA, FAM163A, GNA15, KLHDC4, ABCA3, DIDO1, PDE4A, SYDE1, DHRS1, RSPO4, TUBD1, FAM162B, MMD2, ARHGEF10L, HNRNPF, SPMIP5, SEC14L4, NPAS4, SLC34A3, NT5C1A, ADAM15, EMILIN3, COL9A3, NOTCH3, TSPAN11, LARGE1, SLC6A18, NCOR2, HYDIN, PSMD11, NMRK2

Column: 13148_2020_822_MOESM1_ESM.xlsx-Table_S9-Supplementary_Table_S9_Independent_test_between_frequently_mutated_genes_10_and_new_DNAm_age_groups
Genes (18): CSMD3, FBXW7, TENM1, HYDIN, HUWE1, RYR2, EP300, TP53, DMD, PIK3CA, PTPN13, ABCA12, MUC4, WDFY4, PRKDC, CDK12, NSD1, NIPBL
